Paper: PMC6349742
Gene lists read by software from the paper's tables and supplementary files (Rummagene). Names were converted to human gene symbols, whatever the organism studied; row order is not kept.

Column: fonc-09-00014.nxml--Gene
Genes (6): CCND1, CCNE1, CDKN1B, GAPDH, PANX2, SACK1H
